Paper: PMC11533268
Source: Rummagene, which extracts columns of genes from supplementary tables. Genes are given as human symbols even where the study used another organism, and not in the table's order.

Column: 12911_2024_Article_2604.nxml-Table_2-Symbol
Genes (20): PTEN, BRAF, USP6, PDE4DIP, NRAS, FAT3, MAP3K1, ABL2, CUX1, EPHA7, KMT2C, LRP1B, FAM186A, NF1, HERC2, HRAS, TP53, PABPC1, NEFH, DNMT3A

Column: 12911_2024_Article_2604.nxml-Table_2-Symbol_1
Genes (20): ATM, AKT1, SETBP1, RET, PRR14, DGCR8, HSP90AA1, EIF1AX, KRAS, PPP2R1A, PAK2, ARID2, RHPN2, WNK2, RBFOX2, STAG2, CHEK2, PDPR, RGPD3, KMT2A
